Source: Rummagene, which extracts columns of genes from supplementary tables. Genes are given as human symbols even where the study used another organism, and not in the table's order.

Genes (7): ALK, BRAF, EGFR, ERBB2, KRAS, RET, ROS1
Column: tlcr-10-01-117.nxml--Gene_alteration
Caption: was not significantly associated with HER2 mutations, BRAF mutations, RET rearrangement, or ROS1 rearrangement (**Table 2**)  Association between cribriform pattern and gene alterationsAbsentEGFRWild-typeMutantKRASALKRearrangedHER2BRAFRETROS1

Paper: PMC7867753
